Paper: PMC9841181
Source: Rummagene, which extracts columns of genes from supplementary tables. Genes are given as human symbols even where the study used another organism, and not in the table's order.

Column: zr-44-1-226.nxml--Antigen; zr-44-1-226.nxml--Marker
Caption: 38% of cells in the GCL that were not RGCs (Figure 2; gray bars **Table 3**)  Marker expression in non-RGCsRatBM88BRN3AERR-βNEUNNF-LPGP9.5RBPMSγ-SYN (m)γ-SYN (r)TUJ1
Genes (6): CEND1 NEFL POU4F1 RBFOX3 RBPMS UCHL1
